Paper: PMC12632191
Source: Rummagene, which extracts columns of genes from supplementary tables. Genes are given as human symbols even where the study used another organism, and not in the table's order.

Column: lextrait_et_al_2025_supplementary_information_revision_3_wraf240.pdf-7-C3
Genes (10): CD82, C7, SUPT20H, POLR3G, MIEN1, POLR3F, C6, POLR3E, CKLF, C4A
